Paper: PMC7610138
Source: Rummagene, which extracts columns of genes from supplementary tables. Genes are given as human symbols even where the study used another organism, and not in the table's order.

Column: v1.xml-Table_1-Gene
Genes (5): SKI COL3A1 FBN2 FBN1 SLC2A10
